Source: Rummagene, which extracts columns of genes from supplementary tables. Genes are given as human symbols even where the study used another organism, and not in the table's order.

Genes (6): CD47, CSF1, CSF2, IL6, SIRPA, THPO
Column: pnas.2426546122.sapp.pdf-3-Gene

Paper: PMC12478129
